Paper: PMC10786878
Gene lists read by software from the paper's tables and supplementary files (Rummagene). Names were converted to human gene symbols, whatever the organism studied; row order is not kept.

Column: 42003_2023_5705_MOESM4_ESM.xlsx-Supplementary_Data_2-Unnamed_10
Caption: GWAS9, CARDIoGRAMplusC4D Metabochip10, CARDIoGRAMplusC4D 1000 Genomes-based GWAS11, or Myocardial Infarction Genetics and CARDIoGRAM Exome study1**2**  Supplementary Data 2–15
Genes (45): MIA3 APOB ABO WDR12 PHACTR1 LPL ADAMTS7 PLG MRAS SVEP1 IL6R SCARB1 JCAD NOS3 RAI1 LRP1 LIPA CXCL12 PDGFD LDLR KCNK5 EDNRA HDAC9 FLT1 SMG6 SWAP70 KSR2 SMAD3 LOX PLPP3 BCAS3 ZC3HC1 GUCY1A1 ANKS1A TRIB1 FN1 PCSK9 UBE2Z C2 ARHGEF26 SORT1 TCF21 HHIPL1 ANGPTL4 SH2B3

Column: 42003_2023_5705_MOESM4_ESM.xlsx-Supplementary_Data_3-Supplementary_Data_3_Index_gene_expression_in_HAEC_and_HCASMC; 42003_2023_5705_MOESM4_ESM.xlsx-Supplementary_Data_3-Unnamed_4
Caption: GWAS9, CARDIoGRAMplusC4D Metabochip10, CARDIoGRAMplusC4D 1000 Genomes-based GWAS11, or Myocardial Infarction Genetics and CARDIoGRAM Exome study1**2**  Supplementary Data 2–15
Genes (13): ARHGEF26 KCNK5 EDN1 PHACTR1 FN1 BCAS3 FLT1 EDNRA ADAMTS7 HDAC9 KSR2 JCAD PLPP3

Column: 42003_2023_5705_MOESM4_ESM.xlsx-Supplementary_Data_6-Unnamed_1; 42003_2023_5705_MOESM4_ESM.xlsx-Supplementary_Data_8c-Supplementary_Data_8_Summary_of_interactors_and_non-interactors_in_the_PPI_networks; 42003_2023_5705_MOESM3_ESM.xlsx-IP-MS_Summary-Bait; 42003_2023_5705_MOESM3_ESM.xlsx-PPI_Databases-Bait
Caption: GWAS9, CARDIoGRAMplusC4D Metabochip10, CARDIoGRAMplusC4D 1000 Genomes-based GWAS11, or Myocardial Infarction Genetics and CARDIoGRAM Exome study1**2**  Supplementary Data 2–15
Genes (11): BCAS3 HDAC9 EDNRA FN1 FLT1 ARHGEF26 JCAD EDN1 PHACTR1 PLPP3 ADAMTS7

Column: 42003_2023_5705_MOESM4_ESM.xlsx-Supplementary_Data_8c-Unnamed_1; 42003_2023_5705_MOESM3_ESM.xlsx-PPI_Databases-GeneName
Caption: GWAS9, CARDIoGRAMplusC4D Metabochip10, CARDIoGRAMplusC4D 1000 Genomes-based GWAS11, or Myocardial Infarction Genetics and CARDIoGRAM Exome study1**2**  Supplementary Data 2–15
Genes (1691): MAP7D1 DYNC1H1 DAZAP1 GFPT1 RTCB CERCAM CCT4 CFH PABPN1 BRCA2 BCAP31 AP4M1 ATP5PF PRDX3 MAP1B BUD23 EIF4E PARP4 ELMO2 MFF GIGYF2 ADD3 PRKAR1A CNN1 ATAD3A PRRC2B ZC3HAV1 DAB2 RCN1 NUCKS1 DEK MTCL1 GIMAP8 CLNS1A VPS41 CEP192 SHC1 PGRMC1 MMRN2 MRPL39 NUMB PLPP1 RBM5 DPYSL3 SMARCA1 DYNLL1 RPRD2 IBTK LGALS3 CEP350 LRRC59 COL3A1 LUZP1 TRA2A LRPAP1 TNS1 EPS15 COXFA4 ABLIM1 POGLUT3 PRMT5 PIBF1 SERPINA1 UTRN RPL23A SERPINB8 SEMA3C ERH NCKAP1 TSLIG3A TMEM214 CPSF6 RPL35A MIF BYSL DCTN2 LARS1 SNRNP70 AHNAK TMTC3 CNP PLG DHX35 ARGLU1 DOCK6 TF PFKFB3 LIMCH1 FLII NACA FUT8 MED1 GSN NAP1L1 PFN1 LUC7L3 SWAP70 ZC3H18 H1-2 ZMYM4 MYO1D RANGAP1 SEC16A EIF5A DCTN3 C4B H2BC12L MRPS18B PRPF19 IKBKG PRRC2A SF3B6 ANPEP ARPC1B TTN PRKAR1B RPS4X HNRNPLL BAG2 CD44 BANP TNFAIP3 DNAJC8 DARS1 SRRT CCDC86 PSMC1 ERI3 RPA1 VIM NEURL4 MRPS22 RPL7 GLUD1 NEDD1 PSMD13 PTPN14 EIF3CL SDC4 S100A10 CCDC124 HCLS1 ASCC2 DNAJB11 RPS15A SEC62 DOK1 CCT8 CDIPT DCAF7 HLTF SERF2 HLA-B DDX21 PSPC1 MTMR1 TMEM41B TOMM34 EIF2A DCTN1 FAU CNOT12 LAMA2 CIRBP SRRM2 SHANK3 GEMIN4 PRPSAP1 PSMC2 OTUD4 WDR59 RPL39 S100A13 TRMT112 ZFP36L2 MYCBP2 LOC102724594 SRPK1 RPL6 RSU1 PPFIBP1 NT5C2 RPL9 OTUD6B PPP2CA ZCCHC3 IFI44 ARHGEF28 ACOT7 KLC1 SKIC3 RPL31 ALB CEP170 CDC42BPB XRCC5 ARID1B H1-3 HMGA2 HSPB1 TOR1AIP1 CHMP1A RPAP3 GPD2 RANBP2 ABCF1 PPP1CA NOP16 LDHB FAM91A1 MED13L FLNC MARK2 ATP5F1A PLD1 SCRIB H2BC5 ADAMTS1 SLC25A5 GRB10 RAC1 PDIA5 SF3A2 PARK7 DOCK4 TENT5A UBR4 FMC1 TMOD2 SNX33 HSPG2 MRPS31 TGFBI PPIB VCAN PAK1 UPF1 CEP20 PSMA4 PFKFB2 MACF1 CACTIN TOMM20 CBR1 MYO1C SPTBN1 TOMM5 CLTC IDH2 RFC2 MAGT1 COX6C RBM17 NSFL1C SACM1L KIF1C ACTB SF3B1 SMURF2 GNA13 UQCRQ RPS11 NDUFB4 DPM1 CDC42 CSNK2A1 RPS28 TNRC6C KIF11 MPRIP GNAI2 H2BC10 CCDC88C DNAJB1 EHD4 WASF2 DPYSL2 DHX15 BUB3 H2BC3 SUPT16H TMEM131 GTF2F1 VPS35L ATXN2L PIK3C2A SQOR RPL38 TRIP4 PSMD11 LOXL2 MARK1 ALDOA LOX GNAS PCM1 TPM3 AGO2 HNRNPA0 ATP6V1E1 MYO5A LMNA PFN2 RAB1B CAVIN1 DSG1 SF1 H2BC14 S100A16 ITIH2 ANAPC5 CMAS TRIM33 RPL13 ALDH16A1 RPL22 GTPBP1 ATP6AP1 AFAP1 RPS13 RRAD RPL32 TIAL1 FGD4 EIF4G1 ACO1 RACGAP1 PYCR3 TNFAIP1 PRDX2 MYL6 FKBP10 PAPPA PPIP5K2 CKAP5 GIT2 MRPS21 EIF2B4 IKBKB EIF2S3B PSMB1 EDIL3 ARPC5L ARHGAP21 FAF2 DYNC1I2 IGFBP3 OSBPL8 LSM8 ARPC1A RPS5 SRPRA TRIM32 OS9 RPS29 RPS27 HDGFL3 PSMD6 STAU1 XRN1 GEMIN2 NAV1 PDCD6 RBMS3 LOXL1 TIMP3 G3BP2 CUL5 COPG1 UBAP2 RACK1 TNPO1 IVNS1ABP MICAL2 RPS20 H1-10 ERAP1 KCTD5 SRSF6 PTX3 CELF1 TAB1 GID8 RBM25 ATP5PO REPS1 CAPZA2 NMT1 DENND4A ERBIN DICER1 ZC3H4 PSMD4 PPM1B NOB1 KIF2A RPA2 ADD1 SSR3 RBM4 DDX23 GPX8 SUN2 ACTN4 NUP50 RBFOX2 CHPF2 RFC4 RPL3 FLOT2 H2AC14 CDC42EP1 PSMB6 DERA EMILIN1 RRP8 UGGT2 TMEM102 DHX36 EIF4H ACTR2 DDX17 SHFL DCTN6 PDIA3 HNRNPH3 PARP9 TPI1 CCT5 PDLIM7 RIOK2 ARHGAP22 CCT2 IMPDH2 MCM3 NOMO1 CREBBP MRPS15 CAMK2G GOLGA2 A2M FRMD4A RPA3 CCDC61 POSTN VCL RCC2 MYOF BTF3 ETF1 TUBA1A HNRNPUL1 CKAP4 LAMA4 GALNT2 TUBB6 IGF2BP3 AIMP1 RNMT SORBS2 SF3A1 KPNA6 TIA1 H1-4 PRPF31 KIF5B ILF3 LTV1 EEF1G EIF3C EIF5B TRMT10C LARP4B H1-0 MKLN1 HNRNPU AHNAK2 PCBP1 P3H3 PSMD1 RPL7A PRKACA PRUNE2 TFAM COL18A1 DNAJB12 ITIH4 VARS1 BLTP3B ZBTB21 ACTBL2 RIC8A SEC24C FNDC3B CAST SNRPA1 TOP2A CAPZB FARSA MRPL45 PGK1 TMED2 DDX60L SRP72 HDX CAV2 RAB3GAP2 C4A AGO3 NPM1 RPL8 RPLP2 G6PD DDX5 RANBP9 CRTC3 YWHAH XRCC6 RPS23 TINAGL1 WDR11 SRGN RPL4 MRPS5 MEX3C SNRPD3 PUF60 LARP1 CLASP1 TRAPPC3 S100A6 ANKRD28 NSUN2 HBA1 KCTD2 ACIN1 CHD2 ATP6V1B2 RBM3 NID2 NDUFA10 PHB2 YWHAE ARPC2 SEC22B SPAG9 CRTAP SLC16A3 CCNT2 NKRF FBN1 DYSF EWSR1 CHTOP LYAR RALYL NONO SEPTIN9 RICTOR PHRF1 SEC13 CD2BP2 TRIP12 ARPC4 CLTCL1 RAB7A MOGS RAD50 MRPL34 AKAP11 IGF2R EIF3K SRGAP2 MAP1A TAF15 DERPC RPS19 YTHDF1 RBM33 PPP2R2A MAP2 TRAPPC5 LRPPRC RPL26 TRIM25 VDAC1 FLNA P4HB CTSB MOB2 MYO1B DDX3Y EIF2S3 MYH14 R3HDM1 UGP2 THRAP3 NEK7 ARCN1 CDK11A KIF13B AFTPH AP2A1 COL5A1 MCAM RIGI CTNNB1 DDX60 RANBP10 CMTR1 RRAS2 ARF1 GTF2I FOCAD SLFN5 PHLDB2 ILF2 HSPA4 RSBN1L APP PSMD7 YLPM1 POLR2B RPL22L1 GNAI3 MYO9B TEP1 SMARCC1 SCYL2 ERGIC1 RPS2 MLKL PCBP2 PSMC6 UBA52 WDR33 MTA1 SMARCA5 LSM12 CRIP2 IFI16 PLOD2 TAP2 NT5E UBAP2L CAVIN3 PPIG OBI1 EIF3M KLC2 EEF2 CCT7 HMGA1 RTN4 PFKL HDAC2 HBB SF3B5 GBE1 SERBP1 TFIP11 RBMS1 OSBPL3 PHAX RNH1 TPM1 NOMO2 DDX47 COL6A3 RRP12 SMG6 ASCC3 CHD3 H2BC12 DTX3L LGALS9 CD2AP PURB PYM1 RUVBL1 MYO6 NIPBL EIF3J WBP2 LDHA RPLP1 RNPS1 CALD1 RPS3 DDX46 RPS9 PRPF6 LANCL1 CARD11 FERMT3 CTNNA1 DDX24 FBL FMNL2 MAP4K4 DCTN4 PAM16 RPL12 SNRPG TPP2 COL1A2 IPO9 OAS3 SPTAN1 ACLY PHLDB1 IKBIP CALU YPEL5 SMOC1 ACTR1A BIRC6 OBSL1 BST2 RBM45 USP15 RPS26 PNPLA6 CCAR2 HLA-C ZYX H2BC15 TRMT1L GOLIM4 TRIO SRSF1 TBL2 MAML2 MRPS7 RBM4B CC2D1A LARP7 PRPF4 EIF3F PPFIA1 SBDS LSM14A RCL1 FKBP11 PYCR1 MRPL19 TNRC6B DPY19L1 FAM120A SH3PXD2B ARMCX1 SRSF3 YTHDC1 ACSL4 HNRNPC NECAP1 IGFBP7 G3BP1 MRPS11 H2BC18 SRP68 RPS16 USP7 UGGT1 NAMPT NOL4 PSMD12 TGFB1 RPL37 GPATCH1 RTRAF SLC25A1 RAB1A ZNF638 ANKFY1 SUPT5H LUC7L2 TPM4 PML CAPN1 TRIM22 RPS15 PSMA3 PRPF38A HSPA9 ATP2A2 CDV3 TRIM3 CSDE1 CPSF1 RPL5 PGAM1 DNAJC3 B3GAT3 MT2A PRKAR2A NCBP1 NCOA2 ECD ATP6V1C1 PSMD3 PRDX1 CAV1 RPL11 MARK3 NES CDR2L RBM27 MYO1E STRAP DECR1 GNB1 SF3B4 EHD1 DRG1 SNRPB2 RPL18A COL4A2 KHSRP GSDMD SSBP3 PDE4D RASAL2 SSRP1 PCMT1 RPL17 PATL1 SMARCA2 MYD88 CTBP1 AP2A2 GRAP TPM2 NECAP2 UNC45A ARNT NID1 ERC1 GTPBP4 ADAR IFIT5 ATP6V0A2 PDLIM4 ACTL6A ATP6V0A1 MBOAT7 MRPS12 MMAA FILIP1L RPS27A SRGAP1 SEC61B NSF CDK17 HNRNPH1 SRSF9 AHSA1 PLAT TGM2 MAPKAPK5 PPM1G OAS2 MYH10 ATP1A1 CDC5L SMARCB1 PFKP RPL14 MBNL1 ACTG1 GFPT2 RBMS2 TUT7 DDX39B FN1 PABPC4 MYH11 EIF4G2 NUFIP2 ANXA2 SCD COG2 RPL28 PRRX1 TMED9 LAP3 PYCR2 KDELR2 GARS1 EIF3I RPS25 MX2 GEMIN6 RPL37A ATXN2 RAB3GAP1 STARD13 CLEC11A AKAP9 YWHAG SRPX RIF1 MYCBP TMED10 FUBP1 KPNA1 DNAJA2 LPP QKI MYL12B RPUSD3 REEP3 ACTR3 RELCH HIP1 ATP6V0C MMP1 UGDH EIF1AY PCNP IFIT3 ZFP36L1 P4HA1 MAST4 ELAVL1 CIRSR PALLD WDR83 RPL30 ATAD3B RPS18 TARDBP HNRNPUL2 MATR3 SH3GL1 CCDC50 P3H1 SNTB2 NUP155 RAC2 U2SURP HNRNPA3 H3-7 DDRGK1 RPS8 IGF2BP1 CHMP5 CAVIN2 NOP14 TMSB4X AFG3L2 SUGP1 COL12A1 H1-5 MAGOHB PARP14 SF3A3 MX1 MTMR3 SMTN SERPINE1 KCTD10 GPC1 RB1CC1 SEPTIN7 RASIP1 HSPA5 PARP1 PGAM5 TCP1 EEFSEC WTIP IQGAP1 PARD3 AP3S1 PRPS2 CDCP1 ISG15 BCL7C VPS39 SHKBP1 MRPS28 WDR26 TRAPPC9 OGT LOXL4 LGALS3BP PTPN9 SHROOM2 GAPDH PABPC1 BSG MYL10 DERL1 TRIM21 GPX1 RAD21 EPB41L5 HSD17B4 TBC1D10B MCM5 DPF2 PRSS1 VTI1B RARS1 ETNPPL COPB2 RPL29 COPA DDX6 DOCK9 ELP1 PNO1 RPS24 ACOT9 MAPK6 LMO7 BASP1 TENT2 MAGED2 CORO1C ATP5F1B EPRS1 HADHB TNC MGAT2 RANBP1 LGALS1 HP1BP3 H2AZ1 H3-3A AKAP12 ACTN1 PXDN SSH1 SPIN1 ZNF521 RPL36AL RPS7 TUBB2A RSRC2 COA3 SLC25A3 GEMIN5 CCT6B DDX20 SMNDC1 PRPS1 BOLA2 LTBP1 DNAJC13 PSMD9 PPIA SH3BGRL2 LAMC1 FGF2 H3C1 GSPT1 HACD3 AIFM1 SF3B2 CEP131 HECTD1 ADRM1 EIF2S2 ERCC6 MAPRE2 AP2B1 SPINDOC CAPRIN1 CPSF7 HSPA8 EIF3L ZC3H7B BGN CLINT1 RPL27A EIF4B LRRFIP2 EHD2 SART1 DNAJC10 CMBL SVIL SMARCC2 HELZ2 PRPF40A RCN2 KHDRBS1 RPS10-NUDT3 C4B_2 DDX41 GEMIN8 EIF3G KIF1B MAT2A DSTN RPL36 NOC4L HMGB1 SRP54 NOMO3 PTBP1 COL11A1 RPL34 QPCTL TANC2 EIF4A1 HNRNPK SLK JAK1 COL8A1 TLN1 AGAP1 TWF1 PDCL ECI2 NLRP1 EPHA2 NDEL1 ACAT1 METAP2 PHKA1 DDX42 CFL1 ITCH REEP5 ERLIN2 SNRNP27 RBM8A ZC3H15 ATP5PD DHX57 PHB1 PTPN12 BANF1 MAP3K7 PRMT1 STK38 HSP90AA1 MYADM CACNA2D1 CSNK1E WWP1 CYFIP1 DCAF8 ATP5F1C SPATS2L HSPD1 PSD3 SYNCRIP TAX1BP1 HSP90AB1 PGM3 HNRNPDL LRRC47 BMP2K S100A11 CAD ABCF2 TOP1 SURF4 PSMD2 RBM14 KANK1 WNK1 NFIB USP10 POLR2A FUBP3 SHMT2 CCDC88A EIF4A3 UBL5 GSTP1 GOLM1 SNRPD2 NAT10 YBX1 FMNL3 GLI2 EEF1A1 CASK RPL18 DBN1 DDX28 MAP4 PKM HSD17B11 HHIP SKIC8 TUBB PRKACB TAOK2 MYH9 MCRIP1 NBR1 HSP90B1 SEC31A CAPZA1 ITPR3 RFC1 NRP1 SORBS3 HNRNPD TAPBP HNRNPA2B1 TRIM28 ANKZF1 SH3KBP1 EPSTI1 KHNYN PRKAR2B RAI14 WWC2 RPS17 SPARC SNAP23 EIF3D CSTA HDLBP FKBP3 SND1 COL6A1 SRPX2 HNRNPF LAMB1 CARD6 EIF3A PHF5A H3C13 TWF2 PBXIP1 CORO2B SRSF4 ARHGEF7 AMPD2 HLA-A SMCHD1 DAP3 SLC25A6 VAPA MTHFD1L RALA RPL10A SRSF10 RPL21 CCDC9 PCNA MRPS17 TJP2 FAM133B RPS12 STX12 TAB2 CCT3 HIC1 PRPF8 PRRC2C DOCK7 THBS1 SFSWAP PHGDH MTDH PDS5B RPS3A NAGK PUM1 LATS1 KIF23 ESYT2 AGRN KCTD17 YES1 RPS4Y1 PCNT ATP6V1G1 NUDT21 LIG3 HNRNPL NCBP3 MRPL11 SDF4 RPS27L CEP170B ARF4 TAL1 TRIP6 MYL6B CDC27 AP2M1 HNRNPM RBPMS USP13 PARP12 PLEC TFG PPP2R1A ATP5F1D RNF213 INF2 YAP1 TXN KTN1 HMGN4 CCT6A RAI1 RAB11A RPL10 RASSF8 SLIRP PA2G4 PHKB SLAIN2 GNL3 PSMA5 ARPC4-TTLL3 RAB11FIP5 SQSTM1 RPSA PSMC5 MOV10 HNRNPAB ARPC3 MED13 EXOSC10 CASC3 PTCD3 CCDC9B CNN2 DNAJB4 CHERP GOLGA3 SEC11A DAPK3 SMARCA4 TNRC6A PURA CDK1 NFAT5 RPS6 HSD17B12 ARPC5 ETV6 FMR1 AFG2A CEP89 RPS14 POLDIP3 MRPS9 UPF3B FHOD1 STAT3 MRPS24 STAT1 TNIK PLOD1 CCDC80 CSTB H6PD C19orf53 MACROH2A1 WARS1 SARNP SEC23A GPI C2CD3 MICAL3 TAB3 AKAP1 MVP CLTB SRSF7 CTSV DHX29 ASCC1 POLR1G DHX9 ATP6V0D1 COL6A2 ABCE1 ABCA3 FXR2 APEX1 PALM2AKAP2 RPL35 VCP TAF2 FLOT1 EIF2B5 ATP6V1A PPM1A ZNF618 BLVRB NELFE RALGAPA1 PRPSAP2 CARS1 OFD1 EIF2AK2 MRPL4 MMRN1 IFIT1 SAMHD1 NF2 MRPS35 AP3M1 GREM1 TTLL5 CLIP2 RPL17-C18orf32 GIT1 OPA3 TJP1 KPNB1 TMOD3 SAP30BP GLYR1 CTTN TRA2B XRN2 SARS2 RUVBL2 RPL36A-HNRNPH2 YTHDF2 U2AF2 ANGPTL4 RBBP4 PAPSS2 DVL3 TUBGCP2 MRPS25 TUFM SNRPD1 COL5A2 VAPB LAMB2 PDIA6 DSP ENDOD1 IQSEC1 NOP58 TACC3 MYBBP1A CCAR1 DNAJC9 CYB5R3 MRPS2 DNAJC1 CASP14 TSLIG3B DNAJC7 RPS21 NUCLEOLIN FIP1L1 SLC25A11 ANXA5 PSMA1 QSOX1 CALR EFEMP1 COPRS SNRPA DLG1 RPL24 CIT PTBP3 HSD17B10 DHX30 LTBP3 SRSF2 FRG1 SLC39A7 ABLIM3 QPCT EIF2S1 U2AF1 TFRC PI4KA EEF1D SPOCK1 YARS1 HSPA1A ATP5PB KCTD20 NUP98 TRIOBP SRP9 CDK5RAP2 ELOC SNRNP200 STOM PNN FOXO3 SNRPN NOP2 BCLAF1 TSR1 MYCT1 TRAF3 LRCH3 MAP1S ARHGAP29 SLIT2 ARL1 LAMA5 MRPL9 ICAM1 TP53BP1 SF3B3 FXR1 EIF5 LBR GPX4 RPL13A KPNA3 LARP4 VPS13A HLA-E SMC3 THBS2 CAMK2D CAPN2 PEAK1 ALDH18A1 RPL15 OASL FAM120B MSN RPLP0 RPL19 CCPG1 SSB SKP1 NOL4L UBE2L6 SRRM1 GART ENO1 DNAJA1 ERLIN1 WDR77 CDC26 SYNRG CTNND1 SERPINB9 GATAD2A ATG13 NEMF PHF6 ALYREF TCOF1 ITIH3 VPS33A CDC42BPA EIF3H RIOK1 ACSL3 DDX1 WDR5 HNRNPR IGF2BP2 HADHA DNAAF5 SH3GLB1 SCYL1 TCF25 RBM39 TCIRG1 RBM10 FGD5 YWHAZ F2 SMN1 CDK13 FASN COPE RPL27 RPL36A PDAP1 BMS1 MYL12A COMT FOXK1 STK38L SRSF11 MED12 ERP44 LRRFIP1 HNRNPH2 C3 TAGLN2 PRDX6 H2AX CANX SAP18 ROCK1 DDB1 RPS10 DNAJC19 DECR2 MARCKS ARHGEF2 CSNK1A1 RAB5C RPN2 TRIM56 H2BC9 DDOST TXNDC12 CAMSAP1 ZRANB2 COL1A1 H2AJ ATP13A1 CCDC47 VPS13C CAPRIN2 H2AC6 EXOC2 EIF3B TUBA1C PSMD14 YWHAQ DBT SPATS2 PSMC4 RRBP1 HBA2 ACACA EEF1B2 LPXN STT3B PSMD8 SLC25A4 PAIP2 SH3BGRL3 ARID1A GLG1 GIMAP1 TIMM44 PELO EIF2AK3 SRSF5 YWHAB LSM14B CHD4 MTHFSD CALM2 CLTA SERPINH1 ACTC1 EEF1E1 PSMC3 ELMO1 TUBGCP4 DPP7 MSH2 EIF2AK4 HM13 OPTN ACAP2 DCD LANCL2 MGA ARL6IP4 SRP14 AP2S1 RPN1 ZNFX1 EIF3E P4HA2 ASPH STK4 SSBP1 YBX3 MAGED1 SLC25A24 BTBD10 IPO5 SPECC1L RPL23 FUS MRM3 DDX3X MYL9 DNM2 IPO8 RBM12B RALY ARHGEF10

Column: 42003_2023_5705_MOESM4_ESM.xlsx-Supplementary_Data_14-Supplementary_Data_14_Protein_interactions_between_index_genes_and_genes_in_CAD_GWAS_loci; 42003_2023_5705_MOESM3_ESM.xlsx-Social_Manhattan-Interactor_gene
Caption: GWAS9, CARDIoGRAMplusC4D Metabochip10, CARDIoGRAMplusC4D 1000 Genomes-based GWAS11, or Myocardial Infarction Genetics and CARDIoGRAM Exome study1**2**  Supplementary Data 2–15
Genes (62): PDS5B HSD17B12 NT5C2 MAP1S P4HA2 UNC45A LRPPRC NELFE MAP4 FGD5 SRSF3 SWAP70 SERPINH1 PARP12 SHMT2 SPECC1L OASL LOX TSR1 SERPINA1 HNRNPUL1 TGFB1 SF3A3 SMARCA4 C4A IGF2BP1 BRCA2 LTBP3 DNAJC13 CEP89 HSPA1A GIT1 PRRC2A TRIM22 C4B MAT2A SMG6 TOP1 COG2 CDC27 POLR2B IPO9 SLK RAB5C ATXN2 PSMA3 TNS1 PALLD RPS28 NAV1 COL6A3 RAI1 TRIP4 MRPL9 GIGYF2 FN1 PLG DHX36 GPX1 ANGPTL4 TMED10 FNDC3B

Column: 42003_2023_5705_MOESM4_ESM.xlsx-Supplementary_Data_14-Unnamed_6; 42003_2023_5705_MOESM3_ESM.xlsx-Social_Manhattan-Index_gene_Bait
Caption: GWAS9, CARDIoGRAMplusC4D Metabochip10, CARDIoGRAMplusC4D 1000 Genomes-based GWAS11, or Myocardial Infarction Genetics and CARDIoGRAM Exome study1**2**  Supplementary Data 2–15
Genes (10): EDN1 EDNRA PLPP3 PHACTR1 ARHGEF26 FLT1 JCAD ADAMTS7 BCAS3 FN1

Column: 42003_2023_5705_MOESM4_ESM.xlsx-Supplementary_Data_15-Supplementary_Data_15_Overlap_between_CAD_PPI_data_from_this_study_and_CRISPR_screen_data_from_Wunnemann_et_al
Caption: GWAS9, CARDIoGRAMplusC4D Metabochip10, CARDIoGRAMplusC4D 1000 Genomes-based GWAS11, or Myocardial Infarction Genetics and CARDIoGRAM Exome study1**2**  Supplementary Data 2–15
Genes (10): FGD5 COL4A2 BCAS3 SMG6 MAT2A ADAMTS7 NT5C2 ARHGEF26 LOX FN1
